Paper: PMC6082230 (part 2 of 2)
Source: Rummagene, which extracts columns of genes from supplementary tables. Genes are given as human symbols even where the study used another organism, and not in the table's order.

Column: 1415-4757-GMB-1678-4685-GMB-2017-0164-s003.xlsx-Sheet2-Symbol
Caption: Target genes in USP22 ChIP-seq  Click here for additional data file
Genes (1568): AAK1, ABCA1, ABCA13, ABCB4, ABCB7, ABCC4, ABCD1, ABHD13, ABHD17B, ABHD5, ABI2, ABLIM2, ABR, ACAD9, ACADM, ACBD6, ACOT11, ACOT12, ACOT7, ACOXL, ACP3, ACSL3, ADAM23, ADAMTS1, ADAMTS12, ADAMTS16, ADAMTSL1, ADARB1, ADCY8, ADD1, ADGB, ADGRB3, ADGRG6, ADGRL3, ADGRV1, ADK, ADNP, ADRA1B, AFAP1, AFF2, AFF3, AGAP1, AGBL3, AGBL4, AGFG1, AGO1, AGO3, AHCYL2, AK1, AK8, AK9, AKAP13, AKAP19, AKAP6, AKNA, ALDH2, ALG6, ALG9, ALK, ALMS1, ALPL, ALYREF, AMBRA1, AMOTL2, AMPH, ANAPC10, ANAPC11, ANK3, ANKFN1, ANKFY1, ANKRD13C, ANKRD18B, ANKRD20A1, ANKRD30BL, ANKRD36, ANKRD36B, ANKRD36C, ANKRD44, ANKRD6, ANO10, ANXA4, ANXA8, AOAH, AOPEP, AP1S3, AP3B1, AP3B2, AP4S1, APBA1, APC, APOLD1, APOOL, AR, ARAP2, ARFGEF2, ARFIP1, ARHGAP10, ARHGAP15, ARHGAP25, ARHGAP6, ARHGEF19, ARHGEF28, ARHGEF33, ARHGEF9, ARID1B, ARIH2, ARMC10, ARMC2, ARMC9, ARMCX5-GPRASP2, ARMH3, ARPC4-TTLL3, ARPC5L, ARSB, ASAP1, ASB7, ASPSCR1, ASRGL1, ASXL2, ASZ1, ATAD2B, ATF3, ATF6, ATG10, ATG4C, ATG7, ATP11A, ATP13A4, ATP1B3, ATP6V0E1, ATP6V1A, ATP6V1C1, ATP7A, ATP8A1, ATP9A, ATR, AUNIP, AVL9, B3GALT5, B3GLCT, B3GNT2, BAALC, BABAM2, BACH2, BAHCC1, BAIAP2, BASP1, BAZ1A, BBOX1, BBS9, BCAS1, BCAS3, BCHE, BCL2L12, BICC1, BIRC5, BIRC6, BLTP3B, BLZF1, BMAL1, BMAL2, BMP3, BMP8A, BMPR1B, BOLA3, BRPF3, BRWD3, BSN, BTBD9, BTF3L4, BTNL8, BTNL9, C12orf56, C17orf67, C1orf141, C2orf92, C3AR1, C6, C6orf58, C7, C9orf153, CA10, CAB39, CACHD1, CACNA1D, CACNA2D1, CACNG1, CADPS2, CALHM6, CAMK1G, CAMTA1, CAND2, CAPN13, CAPN2, CAPZA1, CAPZB, CARD6, CARF, CARMIL1, CARS2, CASK, CASP8, CASQ2, CAVIN2, CBFA2T2, CBX4, CCDC163, CCDC174, CCDC175, CCDC178, CCDC180, CCDC181, CCDC200, CCDC40, CCDC57, CCDC6, CCDC85A, CCDC88A, CCDC91, CCL28, CCM2L, CCN6, CCSER2, CCZ1, CCZ1B, CD200, CD300LB, CD84, CDC14A, CDC16, CDC27, CDC73, CDH12, CDH18, CDIN1, CDK1, CDK14, CDK19, CDKAL1, CDKL1, CDKL3, CDON, CELA2A, CENPC, CENPF, CENPS-CORT, CENPU, CEP112, CEP128, CEP350, CEP57L1, CEP72, CEP85L, CEP89, CERS3, CFAP299, CFAP43, CFAP74, CFAP95, CFHR4, CHAF1B, CHCHD3, CHD6, CHL1, CHODL, CHRM2, CHST8, CIROZ, CLCN5, CLDN14, CLGN, CLIC4, CLIC5, CLK2, CLOCK, CLYBL, CMKLR1, CNKSR2, CNNM3, CNOT2, CNOT4, CNTLN, CNTN4, CNTN5, CNTNAP2, CNTRL, COG5, COL14A1, COL21A1, COL24A1, COL25A1, COL27A1, COL3A1, COL4A3, COL4A4, COL6A3, COL8A2, COLEC12, COMMD1, COMMD9, COP1, COPS2, COPS4, CPA5, CPE, CPEB1, CPEB2, CPEB4, CPED1, CPLANE1, CPNE4, CPQ, CPSF2, CPSF6, CR1, CRACD, CRB1, CREB3L1, CREBL2, CREM, CRLF3, CSMD2, CSMD3, CSRP1, CT45A10, CTNNA2, CTNNA3, CTNND1, CTNND2, CTSO, CUEDC1, CUL4B, CUX1, CX3CR1, CXorf58, CYB5R4, CYP19A1, CYP24A1, CYSLTR1, DAB1, DAB2IP, DACH1, DACH2, DALRD3, DCAF1, DCAF6, DCLK1, DCP1A, DDX21, DDX27, DDX60L, DEFB110, DEK, DENND1A, DENND1B, DENND2C, DENND5B, DEPDC1B, DEPDC7, DERA, DFFB, DGKD, DGKI, DHDDS, DHX40, DIAPH1, DIAPH3, DICER1, DIP2A, DIPK2B, DIS3L2, DLG1, DMD, DMTF1, DNAH1, DNAJC13, DNAJC21, DNAJC24, DNER, DNM1L, DNM3, DNMT1, DOCK2, DOCK3, DOCK7, DOCK9, DOP1B, DPH6, DPY19L3, DPYSL5, DRC1, DRC9, DSTN, DTL, DTNB, DTNBP1, DUS1L, DYM, DYNC1I1, DYNC1LI1, DYNLRB1, DYTN, E2F3, ECT2, ECT2L, EDA, EDEM3, EDNRB, EEF1A1, EFCAB12, EFCAB14, EFHC1, EFNB2, EFR3A, EGFLAM, EHBP1, EIF2AK2, EIF2AK4, EIF2S2, EIF3I, EIF4G3, EIF5B, ELAPOR1, ELAPOR2, ELF2, ELK4, ELMOD3, ELP1, EML4, EML6, ENAH, ENGASE, ENPP7, ENTREP2, EP400, EPB41, EPB41L2, EPB41L5, EPHA3, EPHA5, EPM2A, ERBB4, ERBIN, ERC1, ERG, ERGIC2, ERI3, ERP27, ESR1, ESRRG, ETV6, EVA1A, EVA1C, EXOC1, EXOC4, EXOC5, EXOC6B, EXT1, EYA2, EYA4, EYS, EZR, FADS6, FAF1, FAHD2A, FAM117B, FAM120A, FAM149A, FAM194C, FAM91A1, FANCC, FANK1, FAR2, FARP1, FARS2, FARSB, FAT3, FBN1, FBP2, FBXL13, FBXL18, FBXL4, FBXL7, FBXO28, FBXO30, FBXW11, FBXW7, FER1L6, FERMT2, FEZ2, FGD3, FGD5, FGF12, FGF14, FHAD1, FHIP2A, FIGN, FIP1L1, FLNA, FLVCR1, FLYWCH2, FMN1, FNDC1, FOLH1, FOXK2, FOXO3, FOXP2, FREM2, FREM3, FRK, FRMD3, FRMD5, FRMPD4, FRY, FSD1L, FSD2, FSHR, FSIP1, FSIP2, FSTL5, FTL, FTO, FUNDC1, FXN, FYB1, FYN, GAA, GABPB1, GABRA3, GABRA4, GABRB1, GABRB2, GADL1, GAGE1, GAGE2E, GAL3ST2, GALNT1, GALNT16, GALNT7, GALNTL6, GAPVD1, GARNL3, GATB, GDNF, GEMIN5, GFPT1, GFPT2, GGTA1, GIGYF2, GINS4, GK, GKAP1, GLIS1, GLRA3, GMDS, GMPS, GNA14, GNG7, GNL1, GNL2, GNS, GOLGA4, GOLGA7, GOLIM4, GOLPH3, GPATCH2, GPATCH8, GPBP1L1, GPC5, GPC6, GPD1L, GPM6A, GPR137C, GPR156, GPR180, GPRC5C, GPX1, GRAMD1B, GRAMD2A, GRHL2, GRID2, GRIK1, GRIK2, GRIN2B, GRIP1, GRM1, GRM5, GRM7, GSTCD, GTF2F2, GTF3C2, GTSF1, GUCY1A2, GXYLT1, GYG1, GYS1, H1-5, H2AC16, H3-3A, H4C2, H6PD, HAAO, HACD2, HACE1, HAO2, HAPLN1, HDAC9, HDLBP, HDX, HEATR5A, HEBP2, HECW1, HECW2, HEG1, HELZ, HEMGN, HEMK2, HERC6, HHAT, HIVEP1, HIVEP2, HLCS, HLTF, HMGA2, HMGCLL1, HMGN1, HNF4A, HNRNPLL, HOOK3, HPGD, HRNR, HS3ST5, HSD17B3, HSDL2, HSF5, HSP90AA1, HSPA4, HTR2C, HYCC1, HYDIN, ICA1L, ICAM2, IFFO1, IFT122, IFT57, IFT88, IGF1, IGF1R, IGF2BP2, IGFBP3, IGFBP4, IKZF2, IL15, IL17RB, IL1R1, IL1RAPL1, IL1RAPL2, ILDR2, IMMP2L, IMPDH2, IMPG1, ING1, INO80D, INPP4A, INPP4B, INPP5B, INTS6, INTS7, IP6K1, IP6K2, IPO11, IPO8, IPO9, IQCH, IQCJ-SCHIP1, IQSEC1, IRAK2, IRAK3, IRF2BP1, ITFG1, ITGA4, ITGB3BP, ITGB8, ITPR2, ITSN1, JADE1, JAK1, JARID2, JAZF1, JMJD1C, KALRN, KANK4, KANSL1, KANSL1L, KAT6B, KATNAL2, KAZN, KCNAB1, KCNB2, KCND2, KCNH1, KCNIP1, KCNMB2, KCNQ3, KCNQ5, KCTD15, KCTD8, KDM3A, KDM5B, KHDRBS2, KIAA0319L, KICS2, KIF13A, KIF16B, KIF1B, KIF27, KIF3B, KIF4A, KIF6, KIF9, KIFAP3, KIRREL1, KITLG, KLF10, KLF12, KLHL1, KLHL17, KLHL2, KLHL27, KLHL29, KLHL31, KLRC4-KLRK1, KMT2C, KMT2E, KNSTRN, KPNA6, KTN1, KYNU, L2HGDH, LAIR1, LAMA2, LANCL1, LARS1, LBH, LCA5L, LCORL, LDB2, LDHA, LDLRAD1, LDLRAP1, LEF1, LFNG, LGR6, LHFPL3, LIFR, LIMCH1, LIN28B, LIN9, LINGO2, LMO7, LNPK, LNX1, LOC100533997, LPAR1, LRBA, LRFN5, LRP1B, LRRC15, LRRC7, LRRFIP2, LRRIQ4, LRRTM4, LSAMP, LSG1, LTBP1, LTN1, LTV1, LUC7L2, LUM, LYPD6B, LZTFL1, MACO1, MACROD2, MAD1L1, MAFK, MAGI3, MAP1LC3A, MAP2, MAP2K6, MAP3K7CL, MAP4, MAP7, MAPK9, MAPKAP1, MAPRE1, MAPRE3, MARCHF1, MARS2, MBD5, MBNL1, MBTD1, MCC, MDGA2, MDM2, MDM4, ME3, MECOM, MECP2, MED12L, MEF2C, MEGF11, MEIS1, MET, METTL15, METTL17, METTL24, METTL4, MFAP3L, MFSD6, MGA, MGAT4C, MGAT5B, MGLL, MGST1, MIA2, MIGA1, MIPOL1, MISO1, MLIP, MLPH, MMACHC, MME, MMP17, MMUT, MNAT1, MNS1, MORC2, MORF4L2, MOXD1, MPPED2, MRAP2, MREG, MRPL19, MRPL50, MRPS31, MRPS33, MRPS5, MRRF, MSN, MTA3, MTHFD1L, MTIF2, MTRFR, MTSS1, MTX2, MUC20, MVB12B, MYCBP2, MYH9, MYLK, MYO10, MYO16, MYO1B, MYO6, MYRFL, N4BP2, N4BP2L2, NAA15, NAALADL2, NALCN, NALF1, NAPB, NAPG, NASP, NAV3, NBDY, NBEA, NBEAL1, NBPF6, NBPF8, NBPF9, NCALD, NCAM2, NCK1, NCOA1, NCOA2, NCOA3, NCOA7, NDNF, NDRG1, NDRG2, NDUFA10, NDUFAF2, NDUFAF3, NEDD9, NEGR1, NELFE, NELL1, NEXMIF, NFATC3, NFIA, NFX1, NFXL1, NGEF, NKAIN2, NLGN1, NLRC4, NME7, NMNAT1, NMU, NNT, NOS1AP, NPAS2, NPAS3, NR2C2, NR3C1, NR3C2, NR5A2, NR6A1, NRDC, NRIP1, NRXN1, NSDHL, NSMCE2, NSUN4, NSUN7, NUP160, NUP214, NUP85, NWD2, NXF2, NXPH1, NYAP2, OCIAD1, ODF2, OPA1, OPHN1, OPN1LW, OR11A1, OR1J2, OR5D16, ORC2, OSBPL10, OSBPL3, OSTN, OVCH1, OXSR1, P3H2, P4HA1, PAK2, PAK5, PALM2AKAP2, PARD3, PARD3B, PARVB, PAX7, PBX3, PCCA, PCCB, PCDH17, PCDH7, PCDH9, PCIF1, PCMT1, PCMTD1, PCOLCE2, PCSK5, PDE10A, PDE1A, PDE4D, PDE6D, PDGFD, PDIK1L, PDLIM1, PDSS2, PDZD8, PECAM1, PEPD, PERP, PEX14, PEX7, PGCKA1, PGM2, PGPEP1L, PHACTR1, PHACTR2, PHC2, PHC3, PHF2, PHF21A, PHF8, PHIP, PHKA1, PHLDB2, PI4KA, PIBF1, PICALM, PIK3C2G, PIK3CB, PIKFYVE, PIP5K1B, PIR, PITPNC1, PKHD1, PKIB, PKIG, PLA2G4A, PLAGL1, PLCB1, PLCB3, PLCB4, PLCH1, PLCL1, PLD1, PLEKHA6, PLEKHA8, PLEKHG1, PLEKHH2, PLEKHM3, PLEKHN1, PLEKHS1, PLOD2, PLPPR5, PLS1, PM20D2, PMS2, POC1A, POFUT1, POGLUT1, POLA1, POLK, POLR1A, POLR2J2, POM121, POMGNT1, PON3, POPDC1, POPDC3, POTEA, POTEF, POTEG, POTEH, POTEM, PPARGC1A, PPFIA2, PPM1B, PPM1E, PPM1G, PPM1L, PPP1CB, PPP1R12A, PPP1R12B, PPP1R15B, PPP1R3C, PPP1R42, PPP3R1, PPP6R1, PPP6R3, PRAMEF6, PRDM5, PRIMPOL, PRKCA, PRKCE, PRKG1, PRKN, PRLR, PRMT3, PRORP, PRPF3, PRPF38B, PRR16, PRR3, PRRX1, PRSS12, PRTG, PSMD1, PSMD4, PTGER3, PTGES, PTGIS, PTK2, PTN, PTPDC1, PTPN4, PTPRA, PTPRB, PTPRK, PTPRO, PTPRR, PTPRU, PUS10, PVALEF, PXDNL, PYGB, QKI, QTGAL, RAB37, RAB3GAP2, RAB3IP, RAB6B, RAB7A, RABGAP1, RABGAP1L, RAD23B, RAD51C, RAF1, RAI14, RALGAPA1, RALGAPA2, RALGDS, RALGPS1, RALGPS2, RANBP17, RANBP9, RAP1GAP, RAPGEF2, RARB, RASA4, RASA4B, RASGEF1C, RASGRP3, RASSF5, RB1, RBBP6, RBFOX2, RBFOX3, RBM18, RBM26, RBM41, RBM47, RBMS3, RBPJ, RCAN2, REEP1, REEP3, RELN, REPS2, RERG, RFX7, RFX8, RGL1, RGPD1, RGPD8, RGS6, RGS8, RHAG, RHBDD1, RHOA, RIMKLB, RIMS1, RIMS2, RMND1, RMP64, RNF115, RNF144B, RNF150, RNF2, RNGTT, RNPEP, ROR2, ROS1, RPA3, RPL10, RPL11, RPL28, RPL35, RPS6KA5, RPS6KC1, RPTOR, RRP15, RRP1B, RSF1, RSPH10B2, RSRC1, RTKN2, RTL4, RTN4, RUNX1, RUNX3, RXFP1, RYR3, SALL4, SAMD12, SANBR, SASH1, SATB2, SBF2, SCAF8, SCAI, SCFD1, SCFD2, SCGB1C1, SCMH1, SCN5A, SCN9A, SCRG1, SCUBE1, SCYL3, SDC3, SEC13, SEC22A, SEC22B, SEM1, SEMA3D, SEMA5A, SEPTIN10, SEPTIN11, SEPTIN9, SERAC1, SERPINI1, SESN2, SESN3, SESTD1, SET, SETD2, SF3B3, SF3B6, SFPQ, SFT2D2, SGCD, SGMS1, SH3D19, SH3RF2, SHC3, SHISAL2A, SHLD2, SHPRH, SHROOM4, SIM1, SIMC1, SKAP2, SLC10A7, SLC12A8, SLC14A2, SLC16A10, SLC16A3, SLC16A7, SLC17A5, SLC20A2, SLC23A2, SLC24A3, SLC25A13, SLC25A21, SLC25A27, SLC25A33, SLC26A3, SLC2A12, SLC33A2, SLC35D2, SLC35E2B, SLC35F1, SLC38A1, SLC38A3, SLC38A6, SLC38A9, SLC39A11, SLC4A4, SLC5A12, SLC5A7, SLC8A1, SLC9A2, SLC9A4, SLC9A7, SLC9A9, SLCO3A1, SLCO4C1, SLIT3, SLK, SMAD1, SMAD9, SMAP1, SMC5, SMIM3, SMYD2, SNAP91, SNRNP70, SNW1, SOBP, SOCS5, SORBS2, SORT1, SOS2, SOX5, SOX6, SPACA7, SPACDR, SPAG16, SPAG17, SPAM1, SPANXN5, SPARC, SPART, SPAST, SPATA18, SPATA21, SPATA6, SPATS2L, SPCS2, SPEF2, SPEN, SPMAP2L, SPNS2, SPOCK3, SPSB1, SPTAN1, SPTLC3, SPTSSA, SRD5A1, SRGAP1, SRGAP2, SRGAP2C, SRGAP3, SRI, SRPK2, SRPX, SSBP1, ST7, STAC, STAG1, STAMBP, STARD13, STAT5B, STK24, STK25, STK3, STK33, STK38L, STK40, STMND1, STON2, STPG4, STRBP, STX16, STXBP5, STXBP6, SUCO, SUGCT, SUMF1, SUPT3H, SWAP70, SWT1, SYNE1, SYNJ2, SYNM, SYNPO2, SYTL3, SYTL5, TAB2, TAF1, TAFA2, TASP1, TAX1BP1, TBC1D1, TBC1D12, TBC1D15, TBC1D16, TBC1D19, TBC1D2, TBC1D2B, TBC1D32, TBC1D4, TBC1D7, TBL1XR1, TBX15, TCAIM, TCF12, TCF4, TCF7L1, TCP1, TDRD10, TDRD3, TECPR1, TECRL, TENM1, TENM2, TENM3, TET2, TET3, TEX2, TFDP2, TG, TGFA, TGFBR1, TGOLN2, THADA, THOC3, THRB, TIA1, TIAM1, TIMM17A, TIMM23B, TKTL1, TLL1, TLN2, TLR7, TM9SF3, TM9SF4, TMC1, TMCC1, TMEFF2, TMEM106B, TMEM131, TMEM131L, TMEM170A, TMEM178A, TMEM192, TMEM238, TMEM242, TMEM38B, TMEM39B, TMEM54, TMEM71, TMIE, TMTC2, TNFSF4, TNIK, TNIP3, TOP1MT, TOX3, TPH2, TPM1, TPM4, TPST1, TRAIP, TRAK1, TRANK1, TRAPPC10, TRAPPC9, TRHDE, TRIM2, TRIM33, TRIM44, TRIM61, TRIM9, TRIO, TRMT1L, TRPC4, TRPM3, TRPM7, TSHZ2, TSLIG3B, TSPAN11, TSPAN18, TTC28, TTC29, TTC3, TTC34, TTC39B, TTC7A, TTLL11, TUBD1, TULP4, TXLNG, TXNDC11, TYW5, U2SURP, UBA6, UBAC1, UBAC2, UBAP2, UBE2D4, UBE2F, UBE2U, UBE2W, UBL3, UBP1, UBQLN1, UBR5, UBTD2, UCK2, UFL1, UGGT2, UGT1A8, UIMC1, UNC13B, UPRT, URGCP, USH2A, USP13, USP17L18, USP17L22, USP17L30, USP24, USP34, USP37, USP40, USP45, USP9X, UST, UTRN, VCAN, VEPH1, VNN1, VPS13B, VPS13C, VPS41, VPS50, VRK2, VRK3, VTI1A, VWA8, WASF2, WASHC3, WDFY1, WDPCP, WDR27, WDR49, WFDC11, WHRN, WIF1, WNK1, WRAP73, WWC2, XAGE1B, XPO4, XRCC4, XRCC5, XRN1, YARS1, YIPF1, YIPF7, YPEL2, ZBED8L, ZBTB40, ZC3H11B, ZC3H12D, ZCCHC7, ZDHHC18, ZFAT, ZFHX4, ZFYVE16, ZFYVE26, ZHX2, ZIC5, ZMIZ1, ZNF143, ZNF169, ZNF180, ZNF181, ZNF185, ZNF197, ZNF248, ZNF263, ZNF273, ZNF280D, ZNF292, ZNF331, ZNF347, ZNF420, ZNF423, ZNF462, ZNF484, ZNF577, ZNF580, ZNF593, ZNF618, ZNF638, ZNF639, ZNF655, ZNF782, ZNF804B, ZNF827, ZNF831, ZNF841, ZNF845, ZSWIM5, ZUP1, ZYG11A
